Gene lists read by software from the paper's tables and supplementary files (Rummagene). Names were converted to human gene symbols, whatever the organism studied; row order is not kept.

Genes (281): ABCE1, ACAA2, ACTRT3, AHSA1, AIF1, AIMP1, AKAP12, AOAH, APEX1, ARF6, ARL6IP1, ARL6IP4, ARPC1B, ARPC4, ATF3, ATF4, ATOX1, ATP5ME, ATP5MJ, ATP5PO, B3GNT7, BAG3, BEX3, BIRC3, BLOC1S1, C1QBP, C1orf56, CA2, CACYBP, CAPZA1, CBX3, CCL3L1, CCL4L2, CCM2, CCR7, CCT8, CD200R1, CD44, CD48, CD52, CD63, CD70, CD83, CDC42, CDKN2C, CEBPD, CEMIP2, CHMP4A, CHURC1, CKLF, CLEC2B, CNOT6L, CNPY2, COMMD10, COMMD7, COPE, COX17, COX6B1, CPEB3, CREM, CSNK2B, CST3, CTNNB1, CTSD, CXCL3, CXCR4, DCTN6, DDT, DDX18, DDX19B, DDX21, DDX3Y, DEDD2, DHRS3, DKK3, DMAC1, DNAJA1, DNAJA4, DNAJB1, DNAJB4, DNPH1, DONSON, DPH5, DUSP1, DUSP4, DYNC1I2, E2F4, EFHD2, EIF1AY, EIF2S2, EIF2S3, EIF3D, EIF3E, EIF3J, EIF4A1, EIF5B, EMP3, ENO1, ERH, ESD, ETFB, EXOSC7, FABP5, FAM133B, FKBP1A, FOS, FOSB, FTL, GARRE1, GPR65, GSTP1, GZMB, GZMK, HDAC1, HMGA1, HSPA1A, HSPA1B, HSPA6, HSPD1, HSPE1, HSPH1, ICAM1, IDH3B, IER3IP1, IER5, IFI16, IGFBP4, IL10, IL2RG, ILDR2, INTS6, ITGA4, ITM2A, ITM2C, JAGN1, KDM5D, KDM6B, KDSR, KLF2, KLF6, LACTB, LAYN, LDHB, LMNB1, LSM5, LST1, LTB, LYRM4, MACROH2A1, MED6, MEF2C, METAP2, MICAL2, MICOS10, MRPL12, MRPL18, MRPL23, MRPL42, MRPS33, MRPS6, MT-ATP8, MT-ND4L, MT1X, MYBL1, MYO1F, MZT2A, MZT2B, NAA10, NAP1L1, NDUFA11, NDUFA13, NDUFA7, NDUFA9, NDUFB1, NDUFB5, NDUFB8, NDUFC2, NDUFS4, NEDD8, NFKB1, NFKBIA, NFKBID, NME1, NMT1, NOB1, NOP53, NUCKS1, PAICS, PCLAF, PFDN4, PHB1, PIK3R1, PIP4K2A, PMF1, PNRC1, POLR2L, POMP, PPA1, PPP1CB, PRDX1, PRDX2, PREX1, PRMT1, PSMA1, PSMA2, PSMA4, PSMB2, PSMB7, PSMD4, PTP4A2, PTPN7, PTRHD1, RAB1A, RAB5C, RANBP1, RBFOX1, RBKS, RBM3, RBM7, RBX1, REL, RGS16, RGS2, RHOB, RIPOR2, RORB, RPL17, RPL36A, RPS10, RPS17, RPS20, RPS4Y1, RSL1D1, RTRAF, S100A4, SEC61G, SELENOH, SERPINH1, SET, SGK1, SKIL, SLA2, SLC5A3, SNRPB2, SNRPD1, SNRPE, SNRPF, SNRPN, SNX3, SOD1, SRSF5, SRSF6, SSBP1, SYPL1, SYTL3, TBCA, TGFBR3, THOC7, TIFA, TIGIT, TIMM13, TIMM8B, TMBIM4, TMEM120B, TNRC6B, TP53, TPST2, UBE2E3, UBE2L3, UFC1, UQCR11, UQCRH, USP9Y, UTY, VAMP2, VSIR, XCL2, YWHAE, ZFAND2A, ZFAND6, ZFY
Column: EMS144959-supplement-Table_S3.csv--DEG
Caption: in cytokine signaling and granzyme genes (Fig. 3B; fig. S18, B and C; and **table S3**)

Genes (5): DKK1, MLN, TFF2, TGM1, TH
Column: EMS144959-supplement-Table_S7.csv--Organ
Caption: Human developmental tissue samples (4 to 17 pcw, metadata in **table S7**)

Genes (1123): AAMP, ABCG2, ABI3, ABL2, ACAA2, ACAT1, ACOT13, ACOT2, ACRBP, ACTN1, ACTR8, ACVRL1, ACY3, ADA, ADAM8, ADAMTS15, ADAT3, ADGRE3, ADGRG1, ADH5, ADI1, ADISSP, ADORA3, ADRA2B, ADRM1, ADTRP, AHCY, AIG1, AK6, AK8, AKIRIN2, ALDH2, ALG3, AMPD2, ANAPC13, ANGPT2, ANK1, ANKH, ANKRD33, ANKRD39, ANP32E, ANXA4, AOAH, APBB3, APH1B, APOC1, APOE, ARF3, ARGLU1, ARHGAP11A, ARHGAP25, ARID1A, ARID3A, ARL14EP, ARL4A, ARL5B, ARMC10, ARMCX1, ARPC1A, ARPC4, ARSB, ASCL2, ASF1A, ASF1B, ASPM, ATAD1, ATAD2, ATP13A2, ATP1A1, ATP5F1A, ATP5PO, ATP6V0D2, ATP6V0E2, ATP6V1A, ATXN2L, AURKA, AURKAIP1, AURKB, AVPI1, BACE1, BACE2, BAG1, BAG3, BBS5, BCAM, BCL2A1, BCL2L1, BCL3, BCL6, BET1, BEX3, BEX4, BHLHE40, BID, BIN1, BIN2, BIRC3, BIRC5, BIRC7, BLOC1S1, BLOC1S2, BRCA2, BTF3L4, BTG1, BTG2, BTK, C11orf21, C12orf57, C12orf60, C12orf75, C14orf119, C17orf107, C1QBP, C1orf174, C1orf53, C1orf54, C2, C5AR1, C5orf63, C9, C9orf72, CA13, CAB39L, CACNA1G, CADPS2, CALU, CASP4, CASP9, CBR1, CBX5, CCAR2, CCDC112, CCDC136, CCDC141, CCDC174, CCDC34, CCL13, CCL3L1, CCL4L2, CCNA2, CCNB1, CCNB2, CCND3, CCR1, CCRL2, CCT8, CD151, CD180, CD1D, CD226, CD28, CD300E, CD300LF, CD37, CD38, CD40, CD44, CD48, CD55, CD59, CD5L, CD7, CD82, CD83, CD84, CD9, CDC20, CDC45, CDCA3, CDCA5, CDH5, CDK1, CDK2AP2, CDK5, CDKN3, CENPA, CENPE, CENPF, CENPH, CENPM, CENPN, CENPU, CENPW, CEP15, CES4A, CETP, CFD, CFLAR, CHCHD3, CHEK1, CHMP1B, CHMP2B, CHMP4A, CHRAC1, CHTOP, CIMAP1B, CIP2A, CISD3, CKS1B, CLEC10A, CLEC17A, CLEC2B, CLEC4E, CLIC2, CLNS1A, CMKLR1, CNIH3, CNKSR3, CNN2, CNPY2, CNRIP1, CNTNAP2, COA1, COA8, COL6A1, COMMD3, COMMD4, COMMD9, COPS6, COQ5, CORO1A, COXFA4L3, CREM, CRYBB1, CRYL1, CSNK2B, CSRNP1, CSTA, CTNNBL1, CTSH, CTTNBP2NL, CUL9, CXADR, CXCL12, CXCL2, CXCL3, CXCL8, CXCR4, CYB5A, CYB5D1, CYB5D2, CYB5R1, CYC1, CYCS, CYSLTR1, CYSLTR2, CYTIP, DBNL, DDB2, DDIT3, DDT, DDX3Y, DEGS1, DENND2D, DENR, DEPDC1, DERA, DERL1, DHCR7, DHDH, DHFR, DHRSX, DIAPH3, DLGAP2, DLGAP5, DLK1, DMAC1, DNAJC9, DNASE2, DONSON, DPM1, DPM2, DRAM2, DSTN, DTYMK, DUSP2, DYNC1I2, EAPP, ECHDC3, ECHS1, ECI2, EDNRB, EGR1, EGR2, EGR3, EGR4, EHD1, EIF1AY, EIF1B, EIF2S1, EIF3C, EIF4EBP2, EIF6, ELL2, ELOF1, EMC4, EMC7, EMG1, ENG, ENSA, EPAS1, EPB41L2, EPHB2, EPHX1, EPX, EQTN, ERCC1, EREG, ERP44, ESD, ETS2, EVI2B, EXT1, FAAP20, FABP3, FABP5, FAH, FAM110B, FAM133B, FAM174B, FANCD2, FANCI, FCER1A, FCGR3A, FEZ1, FFAR2, FGD4, FGF9, FGL1, FGL2, FIBP, FKBP1C, FOSL2, FOXRED2, FPR2, FPR3, FUCA1, FUCA2, FXN, FXYD5, GAA, GABRB3, GADD45G, GALC, GALR2, GBA1, GBP7, GCA, GCLC, GCLM, GDF11, GET3, GFRA2, GGA1, GGH, GGT5, GIMAP1, GIMAP2, GLIPR2, GM2A, GMFB, GMPR2, GNG11, GNG12, GNL3, GOLGA7, GOSR2, GPNMB, GPR108, GPR137B, GPR155, GPR171, GPR183, GPR34, GPRIN3, GPX3, GRIP1, GRSF1, GSDMD, GSR, GSTM4, GSTZ1, GTF2A2, GTSE1, GUSB, GYG1, H1-10, H1-3, H2BC12, HACD4, HADH, HAGH, HAUS1, HAX1, HBA1, HBA2, HBG2, HBZ, HCCS, HDDC2, HEBP1, HEXB, HIBADH, HIF1A, HIGD1A, HINT2, HIVEP3, HK3, HLA-DMA, HLA-DMB, HLA-DPA1, HLA-DPB1, HLA-DQA1, HLA-DQA2, HLA-DQB1, HLA-DQB2, HLA-DRA, HLA-DRB1, HLA-DRB5, HLA-F, HMGA1, HMGA2, HMGB2, HMGB3, HMGCL, HMMR, HNRNPA0, HNRNPA1L2, HNRNPA1L3, HNRNPAB, HPS3, HS3ST2, HS3ST4, HSD17B10, HSD17B11, HSD17B14, HSF1, HSPA6, HTATIP2, HTRA1, IAH1, ICAM1, ICAM4, IDH2, IDH3B, IDH3G, IER2, IFI30, IFI6, IFIT2, IGBP1, IGF2BP1, IGF2BP2, IGF2R, IGFBP4, IGSF21, IGSF6, IKBKE, IL16, IL18, IL1A, IL1B, IL1R1, IL1R2, IL1RN, IL36R, ILF2, IMPA2, INO80C, IQCN, IRAK2, IRF1, ISG20, ITGAX, ITPA, JAK3, KARS1, KCNAB1, KCNJ10, KCNK13, KCNMA1, KDM5D, KDM6B, KIF11, KIF15, KIF21B, KIF22, KIF2C, KIF4A, KIFC1, KLF10, KLF4, KLF9, KMO, KNDC1, KRT1, KRT10, LAG3, LARGE1, LEPROTL1, LGALS2, LGALS3, LGALS9, LGALS9B, LGALS9C, LIG1, LILRA2, LILRA5, LILRB1, LILRB3, LILRB4, LILRB5, LIMCH1, LIMD2, LIN28B, LITAF, LMAN2, LMO4, LRPAP1, LRRC25, LRRC39, LSM10, LSP1, LTAP1, LTB, LURAP1, LY6G6C, LY9, LYZ, MAD2L1, MAF1, MAFF, MAGED4, MANF, MAP2K3, MAP3K8, MAPK13, MARCKSL1, MARCO, MCF2L, MCM5, MCM7, MCTS1, ME1, ME2, MED11, MED28, MED4, MELK, MESD, MFGE8, MGLL, MGME1, MIB2, MICAL1, MICU3, MIDN, MIS18BP1, MKI67, MMD, MMP19, MMP24OS, MND1, MNDA, MOB3B, MPC2, MPDZ, MPHOSPH10, MPST, MPV17, MRPL12, MRPL15, MRPL16, MRPL19, MRPL22, MRPL23, MRPL24, MRPL35, MRPL43, MRPL9, MRPS16, MRPS18A, MRPS18B, MRPS34, MRPS35, MRPS7, MT1H, MT3, MXD1, MYG1, MZT2A, MZT2B, N4BP2L1, NAA20, NAB2, NAGK, NAMPT, NANS, NAXE, NBDY, NBPF10, NCAPG, NCAPH, NCBP2, NCEH1, NCF2, NCKAP5, NDFIP1, NDFIP2, NDRG2, NDST3, NDUFA11, NDUFA12, NDUFA5, NDUFA9, NDUFAB1, NDUFB6, NDUFB8, NDUFC2, NDUFS3, NDUFS6, NDUFS8, NECTIN2, NEDD8, NENF, NFATC1, NFKB1, NFKB2, NFKBID, NFKBIZ, NFU1, NHERF1, NINJ1, NIPSNAP2, NKD1, NLRP3, NME1, NOB1, NOP56, NOTCH3, NPDC1, NPHS1, NPM3, NQO1, NR1H2, NR4A3, NRM, NSL1, NT5DC1, NUBP1, NUDT14, NUF2, NUP188, NUP210, NUSAP1, NUTF2, OAS3, OAZ3, OBSL1, OCIAD1, OCIAD2, ODAD3, ODC1, OLA1, ORMDL1, OSBPL6, OSGIN1, OTOA, P2RY14, PA2G4, PAFAH1B1, PAFAH1B3, PAG1, PAIP2, PARL, PARP1, PCLAF, PCMT1, PCNA, PDCD1LG2, PDCL3, PDE1B, PDE4B, PDE4D, PDE6G, PDHA1, PDHB, PDK2, PDLIM1, PDLIM2, PEF1, PGA3, PGA4, PGA5, PHACTR1, PHB1, PHF19, PHGDH, PHLDA1, PID1, PIEZO2, PIK3C2A, PILRA, PIM2, PIM3, PIR, PKMYT1, PLA2G15, PLA2G7, PLAC8, PLAU, PLAUR, PLBD2, PLEK, PLEKHG2, PLK1, PLPP3, PLSCR1, PMF1, POC1A, POLD4, POLR2E, POLR2K, POLR3GL, POR, PPA1, PPA2, PPARD, PPARG, PPCS, PPM1G, PPP1CA, PPP1R10, PPP1R3B, PPP1R7, PPP2R1A, PRADC1, PRAM1, PRDM1, PRELID3B, PRKCB, PRPF40A, PRR11, PSENEN, PSIP1, PSMA1, PSMA2, PSMA4, PSMB1, PSMB10, PSMB9, PSMC1, PSMC2, PSMC5, PSMD14, PSMD4, PSMD8, PSMF1, PSMG1, PSTPIP2, PTCRA, PTGER4, PTPMT1, PTPN22, PTPRG, PTRHD1, PTTG1, PUF60, PXMP2, PYURF, QPRT, RAB20, RAB32, RAB42, RAB5A, RAB5IF, RAB7B, RAB9A, RABGGTB, RABL6, RAD23B, RAD51AP1, RALBP1, RALGDS, RANBP1, RARA, RASGRP2, RASL10A, RASSF5, RBMX, RCAN1, RDX, REEP5, REL, RELB, REPIN1, RGMA, RGS1, RGS18, RGS19, RGS2, RGS9, RHOC, RILPL2, RIPK2, RMDN1, RNASEH2B, RNASEH2C, RND3, RNF141, RNF144B, RNF146, RNF149, RNPS1, RPA3, RPL39L, RPN2, RPS10, RPS17, RPS19BP1, RPS27L, RPS4Y1, RPUSD3, RRM1, RRM2, RRP12, RSU1, RTCB, RTF1, RTF2, RTKN2, RTL8B, RTP5, RXRA, S100A1, S100A13, S100A4, S100A9, S1PR4, SAMHD1, SBDS, SCAMP2, SCD, SCIMP, SCN1B, SCYGR10, SDC2, SDC3, SDC4, SDCCAG8, SDF2, SDF2L1, SDHB, SDHD, SDS, SEC63, SELENBP1, SELENON, SEMA6D, SEPTIN10, SERPINA1, SGK1, SGO1, SGPL1, SGPP1, SH2B3, SH3BP5, SHANK3, SHLD1, SIAH2, SIGLEC1, SIGLEC14, SIGLEC7, SIGLEC9, SIPA1L1, SIX5, SKA2, SKA3, SKI, SLAMF9, SLC12A7, SLC16A10, SLC16A9, SLC1A5, SLC20A1, SLC23A2, SLC25A20, SLC25A34, SLC26A6, SLC29A1, SLC29A3, SLC2A3, SLC2A8, SLC31A2, SLC35B2, SLC36A1, SLC38A6, SLC39A1, SLC39A10, SLC39A3, SLC39A4, SLC46A1, SLC48A1, SLC66A3, SLC6A6, SLFN5, SMAP1, SMARCB1, SMC2, SMC3, SMC4, SMCO4, SMDT1, SMIM15, SMIM19, SMIM20, SMIM24, SMIM30, SMIM7, SNAPC5, SNF8, SNN, SNRNP25, SNRPB, SNRPN, SNW1, SNX24, SNX8, SOCS3, SORL1, SP100, SP110, SPAG5, SPAG7, SPARC, SPATS2L, SPC24, SPC25, SPCS1, SPCS3, SPHK1, SPIC, SPNS2, SPOP, SPP1, SPTLC3, SPTSSA, SQOR, SRP72, SRP9, SRPK2, SSRP1, SSU72, ST6GALNAC2, STARD7, STAT4, STK25, STUB1, STX11, SUCLG1, SUCLG2, SUCNR1, SULF2, SULT1A1, SULT1C2, SUMO1, SUPT4H1, SUSD3, SYCP2, SYN1, SYTL3, TACC3, TADA3, TAF10, TAF12, TAL1, TAMALIN, TANK, TBXAS1, TCEAL3, TCEAL8, TCF4, TCF7L2, TCHH, TCN2, TCOF1, TDP2, TERF2IP, TEX264, TGIF1, THAP2, THBS1, THOC7, THYN1, TIFA, TIMD4, TIMM10, TIMM9, TIPE2, TK1, TLN2, TMBIM4, TMCC3, TMED2, TMED4, TMED9, TMEM106C, TMEM107, TMEM11, TMEM140, TMEM14A, TMEM14B, TMEM165, TMEM167A, TMEM167B, TMEM176A, TMEM176B, TMEM179B, TMEM230, TMEM37, TMEM63C, TMEM70, TMEM88, TMEM9B, TMIGD3, TMPO, TMSB4Y, TMX1, TNF, TNFAIP2, TNFAIP3, TNFRSF13C, TNFRSF9, TNFSF13B, TNR, TOMM22, TOP2A, TP53INP2, TPMT, TPX2, TRAPPC1, TRAPPC3, TRAPPC6A, TREM2, TREML4, TRIB1, TRIM47, TRIM69, TRIM9, TRIP13, TROAP, TSC22D2, TSEN34, TSPAN13, TSPAN32, TSPOAP1, TUFM, TVP23A, TWF2, TXN2, TXNDC12, TXNL1, TXNRD1, TYMP, TYMS, TYW3, UBE2C, UBE2D1, UBE2E1, UBE2E3, UBE2F, UBE2K, UBE2N, UBE2S, UBE2T, UCP2, UGCG, UGP2, UHRF1, UNC50, UNC93B1, UQCRC2, UQCRFS1, URM1, USP2, USP9Y, UTY, UXS1, VAMP2, VAMP5, VASP, VCAM1, VCAN, VDAC2, VDAC3, VDR, VEGFA, VEGFB, VKORC1, VMO1, VOPP1, VPS37B, VWA5A, WDR18, WDR33, WDR77, WIPI1, YIPF3, YWHAH, ZC3H12C, ZCRB1, ZFAND6, ZFY, ZNF267, ZNF281, ZNF331, ZNF385A, ZNF547, ZNF580, ZNF706, ZNF821, ZNF827, ZWINT
Column: EMS144959-supplement-Table_S1.csv--DEG
Caption: these subpopulations upregulated genes encoding for immune effector functions (Fig. 2B; fig. S14C; and **table S1**)

Paper: PMC7612819
